Paper: PMC9411197
Gene lists read by software from the paper's tables and supplementary files (Rummagene). Names were converted to human gene symbols, whatever the organism studied; row order is not kept.

Column: 41392_2022_1130_MOESM1_ESM.docx-2-Gene_name
Caption: was performed to investigate the immune heterogeneity between the two subtypes of NSCLC (Fig. **1a**)  Supplementary Materials
Genes (155): ADGRG1, APOBEC3A, APOBEC3G, APOC1, APOE, AQP9, AXL, BANK1, BATF, C19orf38, C1QA, C1QB, C1orf54, C2, CAVIN2, CCL17, CCL18, CCL4, CCL4L2, CCL5, CD19, CD1C, CD1E, CD247, CD27, CD300E, CD3D, CD6, CD79A, CD80, CD8A, CD8B, CD96, CFP, CLDND1, CLEC10A, CLEC4E, CLIC2, CLIC3, CMC1, CPA3, CPVL, CSF2RA, CST7, CTLA4, CTSG, CTSW, CYP27A1, DNPH1, DUSP4, EML4, EREG, FCER1A, FCN1, FCRL5, FCRL6, FCRLA, FGFBP2, FILIP1L, FN1, FOLR2, FOXP3, G0S2, GADD45A, GATA2, GCSAML, GNLY, GPNMB, GZMA, GZMB, GZMH, GZMK, HDC, HPGDS, ICA1, ICOS, IFNG, IL1B, IL2RA, IL33R, IL7R, ITM2A, ITM2C, JCHAIN, KCNMA1, KIT, KLRD1, KLRF1, LAG3, LAIR2, LDHB, LEPROTL1, LGALS2, LILRA5, LILRB2, LPL, LTB, MAGEH1, MAOB, MARCO, MATK, MS4A1, MS4A2, MSR1, NCOR2, NDRG2, NKG7, NLRP3, NR3C1, NUPR1, OCIAD2, PBXIP1, PIK3IP1, PKIB, PLTP, PPP1R14A, PRF1, RGS13, RHEX, RNASE1, RORA, S100A12, S100A8, S100A9, S100B, S1PR5, SARAF, SERPINF1, SERPING1, SH2D1A, SIRPG, SLC18A2, SLC45A3, SLCO2B1, SPOCK2, SPON2, SVOPL, TBC1D4, THBS1, TIGIT, TIMP1, TMEM123, TNFRSF13C, TNFRSF17, TNFRSF18, TNFRSF25, TNFRSF4, TNFRSF9, TPSAB1, TPSB2, TRAT1, TREM2, TUBA4A, VCAN, VPREB3

Column: 41392_2022_1130_MOESM1_ESM.docx-3-GeneName; 41392_2022_1130_MOESM1_ESM.docx-4-GeneName
Caption: was performed to investigate the immune heterogeneity between the two subtypes of NSCLC (Fig. **1a**)  Supplementary Materials
Genes (54): ANXA1, BTLA, CCR7, CD200, CD3D, CD3E, CD3G, CD4, CD40LG, CD44, CD5, CD8A, CDK1, CTLA4, CTSH, CXCR3, CXCR6, ENTPD1, EOMES, FAS, FGFBP2, FOS, FOXP3, GNLY, GZMA, GZMB, GZMK, HAVCR2, HIF1A, HOPX, IFNG, IKZF2, IL2RA, IL7R, ITGAE, JUN, KLRD1, LAG3, LEF1, MKI67, NKG7, PDCD1, PRF1, PTPN13, PTPRC, S100A4, SELL, STMN1, TBX21, TCF7, TIGIT, TNF, TOX, ZNF683

Column: 41392_2022_1130_MOESM1_ESM.docx-5-GeneID
Caption: was performed to investigate the immune heterogeneity between the two subtypes of NSCLC (Fig. **1a**)  Supplementary Materials
Genes (376): A2M, ABCA1, ABL2, ACP5, ACTB, ADA2, ADAM19, ADAMDEC1, AIF1, ALDH1A1, ALOX5AP, ANP32B, AP1S2, APOC1, APOE, APRT, AREG, ARL4C, ARLN, ARPC2, ASAH1, ATF3, ATP5MC2, ATP5MF, ATP5MG, ATP5MJ, ATP5MK, ATP6V0D2, B2M, BIRC5, C1QA, C1QB, C1QC, C2, CCL13, CCL17, CCL18, CCL20, CCL3, CCL3L3, CCL4, CCL4L2, CCL8, CCNB1, CD1C, CD209, CD52, CD59, CD74, CD81, CD83, CD9, CDC20, CDK1, CDKN3, CDT1, CENPF, CFD, CH25H, CHCHD2, CHI3L1, CHIT1, CKLF, CKS1B, CLC, CLEC5A, CLIC1, COLEC12, COPE, CORO1A, COTL1, COX6B1, COX7B, COX8A, COXFA4L3, CPM, CREG1, CST6, CSTA, CSTB, CTSB, CTSC, CTSD, CTSK, CTSL, CTSS, CTSZ, CXCL1, CXCL10, CXCL11, CXCL16, CXCL2, CXCL3, CXCL5, CXCL8, CXCL9, CYP27A1, DAB2, DEFB1, DEK, EEF1B2, EGR1, EIF5A, EMP3, ENO1, EREG, F13A1, FABP3, FAU, FBP1, FCGR2A, FCGRT, FCN1, FN1, FOLR2, FOLR3, FOSB, FPR3, FRMD4A, FTL, FUCA1, GABARAP, GADD45B, GAPDH, GCHFR, GGTA1, GM2A, GNLY, GPNMB, GPR34, GPX3, GRN, GZMB, H2AZ1, H3-3A, H3-3B, H4C3, HAMP, HEXA, HLA-A, HLA-DMA, HLA-DOA, HLA-DPA1, HLA-DPB1, HLA-DQA1, HLA-DQA2, HLA-DQB1, HLA-DRA, HLA-DRB1, HLA-DRB5, HMGB1, HMGB2, HMGN2, HMMR, HMOX1, HNRNPA1, HPGDS, HSPA6, HSPB1, ICAM1, IER2, IER3, IFI27, IL1A, ITM2B, JUN, JUND, KCNMA1, KLF6, KLRB1, LAMP1, LAMP2, LDHA, LGALS1, LGALS3BP, LGMN, LILRB5, LIPA, LMNA, LPL, LSM3, LSM7, LSP1, LST1, LYZ, MAD2L1, MAFB, MARCKS, MARCKSL1, MARCO, MCEMP1, MFSD1, MGLL, MIF, MMP12, MMP19, MRPL52, MS4A4A, MS4A7, MSR1, MT1A, MT1E, MT1G, MT1H, MT1M, MT1X, MT2A, NDUFB11, NFKB1, NME1, NPL, NPM1, NRG1, NUPR1, NUSAP1, OLR1, PA2G4, PARK7, PCLAF, PCNA, PFN1, PGAM1, PGK1, PKM, PLA2G7, PLAC8, PLD3, PLP2, PLTP, PNRC1, PPA1, PPBP, PRELID1, PSAP, PSMA2, PSMA4, PSME2, PTGDS, PTMA, PTTG1, QPCT, RAN, RANBP1, RARRES1, RBM3, RBX1, RETN, RGS1, RNASE1, RND3, RPL10A, RPL11, RPL12, RPL13, RPL14, RPL17, RPL18A, RPL21, RPL22, RPL23A, RPL24, RPL26, RPL27, RPL28, RPL29, RPL3, RPL30, RPL31, RPL32, RPL34, RPL35, RPL35A, RPL36, RPL36A, RPL37, RPL37A, RPL39, RPL41, RPL5, RPL6, RPL7, RPL7A, RPL8, RPL9, RPLP0, RPLP1, RPLP2, RPS10, RPS12, RPS13, RPS14, RPS15, RPS15A, RPS17, RPS18, RPS19, RPS2, RPS21, RPS23, RPS24, RPS25, RPS26, RPS27, RPS28, RPS29, RPS3, RPS3A, RPS4X, RPS5, RPS6, RPS7, RPS8, RPS9, RPSA, RRM2, S100A10, S100A11, S100A12, S100A4, S100A6, S100A8, S100A9, SCGB3A2, SDC3, SEC61G, SELENOP, SERPINA1, SERPING1, SFTPC, SH3BGRL3, SIGLEC1, SLC40A1, SLC7A8, SLCO2B1, SLIRP, SMPDL3A, SNRPB, SNRPD2, SNRPE, SPARC, SPP1, SRSF9, STMN1, STXBP2, TCN2, TFRC, TIMP1, TIMP2, TIMP3, TK1, TMA7, TMEM167A, TMEM176B, TMSB10, TNFAIP2, TNFAIP3, TOP2A, TPI1, TREM2, TSPAN4, TUBA1A, TUBA1B, TUBB, TXN, TYMP, TYMS, UBA52, UBE2C, UQCRQ, VAT1, VCAN, VIM, VMO1, WARS1, YBX1, ZFAND5

Column: 41392_2022_1130_MOESM1_ESM.docx-5-Symbol
Caption: was performed to investigate the immune heterogeneity between the two subtypes of NSCLC (Fig. **1a**)  Supplementary Materials
Genes (388): A2M, ABCA1, ABL2, ACP5, ACTB, ADA2, ADAM19, ADAMDEC1, AIF1, ALDH1A1, ALOX5AP, ANP32B, AP1S2, APOC1, APOE, APRT, AREG, ARL4C, ARLN, ARPC2, ASAH1, ATF3, ATP5MC2, ATP5MF, ATP5MG, ATP5MJ, ATP5MK, ATP6V0D2, B2M, BIRC5, C1QA, C1QB, C1QC, C2, CCL13, CCL17, CCL18, CCL20, CCL3, CCL3L1, CCL4, CCL4L2, CCL8, CCNB1, CD1C, CD209, CD52, CD59, CD74, CD81, CD83, CD9, CDC20, CDK1, CDKN3, CDT1, CENPF, CFD, CH25H, CHCHD2, CHI3L1, CHIT1, CKLF, CKS1B, CLC, CLEC5A, CLIC1, COLEC12, COPE, CORO1A, COTL1, COX6B1, COX7B, COX8A, COXFA4L3, CPM, CREG1, CST6, CSTA, CSTB, CTSB, CTSC, CTSD, CTSK, CTSL, CTSS, CTSZ, CXCL1, CXCL10, CXCL11, CXCL16, CXCL2, CXCL3, CXCL5, CXCL8, CXCL9, CYP27A1, DAB2, DEFB1, DEK, EEF1B2, EGR1, EIF5A, EMP3, ENO1, EREG, F13A1, FABP3, FAU, FBP1, FCGR2A, FCGRT, FCN1, FN1, FOLR2, FOLR3, FOSB, FPR3, FRMD4A, FTL, FUCA1, GABARAP, GADD45B, GAPDH, GCHFR, GGTA1, GM2A, GNLY, GPNMB, GPR34, GPX3, GRN, GZMB, H2AZ1, H3-3A, H3-3B, H4C3, HAMP, HEXA, HLA-A, HLA-DMA, HLA-DOA, HLA-DPA1, HLA-DPB1, HLA-DQA1, HLA-DQA2, HLA-DQB1, HLA-DRA, HLA-DRB1, HLA-DRB5, HMGB1, HMGB2, HMGN2, HMMR, HMOX1, HNRNPA1, HPGDS, HSPA6, HSPB1, ICAM1, IER2, IER3, IFI27, IL1A, ITM2B, JUN, JUND, KCNMA1, KLF6, KLRB1, LAMP1, LAMP2, LDHA, LGALS1, LGALS3BP, LGMN, LILRB5, LIPA, LMNA, LPL, LSM3, LSM7, LSP1, LST1, LYZ, MAD2L1, MAFB, MARCKS, MARCKSL1, MARCO, MCEMP1, MFSD1, MGLL, MIF, MMP12, MMP19, MRPL52, MS4A4A, MS4A7, MSR1, MT-ATP6, MT-CO1, MT-CO2, MT-CO3, MT-CYB, MT-ND1, MT-ND2, MT-ND3, MT-ND4, MT-ND5, MT1A, MT1E, MT1G, MT1H, MT1M, MT1X, MT2A, NCOR2, NDUFB11, NFKB1, NME1, NPL, NPM1, NRG1, NUPR1, NUSAP1, OLR1, PA2G4, PARK7, PCLAF, PCNA, PFN1, PGAM1, PGK1, PKM, PLA2G7, PLAC8, PLD3, PLP2, PLTP, PNRC1, PPA1, PPBP, PRELID1, PSAP, PSMA2, PSMA4, PSME2, PTGDS, PTMA, PTTG1, QPCT, RAN, RANBP1, RARRES1, RBM3, RBX1, RETN, RGS1, RNASE1, RND3, RPL10A, RPL11, RPL12, RPL13, RPL14, RPL17, RPL18A, RPL21, RPL22, RPL23A, RPL24, RPL26, RPL27, RPL28, RPL29, RPL3, RPL30, RPL31, RPL32, RPL34, RPL35, RPL35A, RPL36, RPL36A, RPL37, RPL37A, RPL39, RPL41, RPL5, RPL6, RPL7, RPL7A, RPL8, RPL9, RPLP0, RPLP1, RPLP2, RPS10, RPS12, RPS13, RPS14, RPS15, RPS15A, RPS17, RPS18, RPS19, RPS2, RPS21, RPS23, RPS24, RPS25, RPS26, RPS27, RPS28, RPS29, RPS3, RPS3A, RPS4X, RPS5, RPS6, RPS7, RPS8, RPS9, RPSA, RRM2, S100A10, S100A11, S100A12, S100A4, S100A6, S100A8, S100A9, SCGB3A2, SDC3, SEC61G, SELENOP, SERPINA1, SERPING1, SFTPC, SH3BGRL3, SIGLEC1, SLC40A1, SLC7A8, SLCO2B1, SLIRP, SMPDL3A, SNRPB, SNRPD2, SNRPE, SOD2, SPARC, SPP1, SRSF9, STMN1, STXBP2, TCN2, TFRC, TIMP1, TIMP2, TIMP3, TK1, TMA7, TMEM167A, TMEM176B, TMSB10, TNFAIP2, TNFAIP3, TOP2A, TPI1, TREM2, TSPAN4, TUBA1A, TUBA1B, TUBB, TXN, TYMP, TYMS, UBA52, UBE2C, UQCRQ, VAT1, VCAN, VIM, VMO1, WARS1, YBX1, ZFAND5

Column: 41392_2022_1130_MOESM1_ESM.docx-6-Branch_2; 41392_2022_1130_MOESM1_ESM.docx-6-Branch_1
Caption: was performed to investigate the immune heterogeneity between the two subtypes of NSCLC (Fig. **1a**)  Supplementary Materials
Genes (39): ATF3, BCLAF1, BHLHE40, CEBPB, CHD1, CREM, EGR1, ELF1, ETS2, FOS, FOSL2, FOXN3, HDAC2, HIF1A, IRF1, IRF7, IRF8, JUN, JUNB, JUND, KLF4, MAF, MAFF, MAX, MXD1, NFKB1, NR3C1, PRDM1, RAD21, REL, RUNX1, SPI1, STAT1, TAF7, TFEC, TGIF1, USF2, XBP1, YY1
